Paper: PMC5737412
Source: Rummagene, which extracts columns of genes from supplementary tables. Genes are given as human symbols even where the study used another organism, and not in the table's order.

Column: pr7b00388_si_011.xlsx-Missing_NCI60xCCLE_table-Unnamed_2
Caption: pr7b00388_si_011.xlsx
Genes (151): PPIAL4G, SLC17A1, NLRP8, RPRML, FREM3, KATNAL2, OR51E1, TEX15, KLHL1, MINAR2, HTR1F, PCDH20, NEXMIF, GABRE, GPR173, LYSET, GALNTL6, AKR7L, ZNF606, LIPM, CCDC144A, NUGGC, SLC16A5, GABRG3, ASB4, TECTB, ADORA2B, TMEM125, SERINC4, TSPEAR, MCOLN3, ANO4, TARM1, KBTBD12, CLEC1A, METTL24, PCDHB7, CSAG3, DAND5, ZNF585B, SLC25A34, TEX28, OR51F2, C7orf33, ASB14, SPATA31G1, FAM149A, SMIM21, OR8G5, NKX3-2, UNC79, TCF24, C12orf42, MROH2A, LRRC61, OR10J4, PCDHB1, ZNF878, OR9K2, JHY, ZNF804B, TCERG1L, KLF14, OR6N2, ANKK1, OR5M3, KRABD5, DHRS4L2, TBL1Y, STOML3, VWA3A, OR2V1, MINAR1, ASXL3, ZNF248, ARHGEF33, PCDHAC1, SLC46A2, LRRIQ1, PPIAL4A, PCDHGA2, H1-8, FREY1, PKDREJ, STPG2, TLDC2, ZNF648, LRRC53, TIGD6, SHLD1, ANKRD62, TRPM5, GALP, RNF44, CSAG2, SIM1, LAMB4, EMID1, DDTL, PROX2, SGPP2, CASP12, SLC10A5, CNGA2, OTOGL, RANBP3L, ASB15, KLHL17, UBAP1L, KIF4B, HMSD, CNIH3, ZNF880, RTL4, TMEM270, TMEM204, CCDC169, TEX261, ZNF775, TTLL2, BPIFB3, MAGEE2, PRR32, DISP3, GPR156, NBPF1, TMC3, TMEM144, KCNN1, GPR150, RNF212B, OC90, OR4C13, ZSWIM5, ARMC2, LEKR1, ZNF461, TM4SF18, ST6GALNAC3, NEUROG2, RAD21L1, ZNF546, DORIP1, ZNF658, KCNA7, MAP3K19, EBLN2, OR2A14, MYEOV, ZNF75D, ZNF577
